Paper: PMC12609137
Gene lists read by software from the paper's tables and supplementary files (Rummagene). Names were converted to human gene symbols, whatever the organism studied; row order is not kept.

Column: ijms-26-10485.nxml-Table_3-Gene
Genes (15): EDAR GREM2 TGFA RANBP2 FGFR1 IRF6 WNT10B MSX1 LRP6 AXIN2 EDA ITPA WNT10A EDARADD PAX9
